Source: Rummagene, which extracts columns of genes from supplementary tables. Genes are given as human symbols even where the study used another organism, and not in the table's order.

Genes (9): AKT1, MAPK1, CASP3, EGFR, MAPK14, PRKACA, IL6, ESR1, VEGFA
Column: mmc1.docx-0-Target

Paper: PMC11550748
